Paper: PMC7771966
Gene lists read by software from the paper's tables and supplementary files (Rummagene). Names were converted to human gene symbols, whatever the organism studied; row order is not kept.

Column: elife-63997-supp1.xlsx-Proteins-Gene_Symbol
Caption: 37 N-linked glycosylated proteins was identified as substrates of the UGGTs (Figure 1C and **Supplementary file 1**)  UGGT1 and UGGT2 expression
Genes (608): ABCF1, ACADM, ACAT1, ACLY, ACOT7, ACOT9, ACSL3, ACTA1, ACTB, ACTBL2, ADAM10, ADAM15, ADAM17, AFG2A, AFG3L2, AGK, AGRN, AHSG, AIFM1, AIMP1, ALB, ALDH18A1, ALDOA, ALG1, ALYREF, AMOT, ANGPTL5, ANP32A, AOPEP, APRT, ARF3, ARPP19, ASNS, ASPH, ATF6, ATF6B, ATG7, ATIC, ATP1A1, ATP2A2, ATP2B2, ATP5F1A, ATP5F1B, ATP5IF1, ATP5ME, ATP5MF, ATP5PD, ATP5PO, ATP6AP1, ATRN, AWAT2, BLTP2, C11orf86, C1QBP, CAD, CALR, CALR3, CALU, CAMLG, CANX, CAP1, CASP3, CBR3, CCDC39, CCT2, CCT3, CCT4, CCT5, CCT6A, CCT8, CD2BP2, CDC50A, CDC50B, CDK1, CFL1, CHAF1B, CHD4, CHMP4B, CHTOP, CILP, CKB, CLIC1, CLSTN3, CLTA, CMPK1, CNBP, CNGB1, CNN3, CNNM3, CNTNAP1, COA3, COL6A1, COLEC12, COXFA4, CPD, CPVL, CPXM1, CS, CSDE1, CSE1L, CTTNBP2NL, CUL4A, CXCR4, CXXC1, DARS1, DBNL, DCAF11, DCHS1, DDX39A, DDX46, DHCR7, DHRS7B, DHX9, DNAH5, DNAJB11, DNAJB12, DNAJC19, DNASE2, DNM1, DPM1, DPM3, DSC3, DSG2, DSTN, DSTYK, DTYMK, DUT, DYNC1H1, EAF2, ECE1, EDF1, EEF1A1, EEF1A2, EEF1B2, EEF1D, EEF1G, EEF2, EEFSEC, EGFR, EIF3A, EIF3E, EIF4A1, EIF4A3, EIF4B, EIF4G1, EIF4H, EIF5, EML4, ENO1, ENPP1, EPRS1, ERAL1, ERP29, ESYT2, ETFA, EXPH5, EZR, FARSB, FASN, FAU, FBN2, FEN1, FGA, FKBP10, FKBP4, FKBP8, FSD1, FSHR, FUCA2, FUS, GAA, GABARAP, GABARAPL2, GALK1, GANAB, GAPDH, GART, GBA1, GFPT1, GGH, GIGYF2, GIPC1, GLA, GLB1, GNS, GPRIN1, GRN, GSTM2, GSTO1, GSTP1, GTF2F1, GUSB, GXYLT1, H1-10, H1-3, H2AC20, H2BC21, HDAC1, HEXA, HEXB, HINT1, HM13, HMGB1, HMGB2, HMGB3, HNRNPA1, HNRNPA2B1, HNRNPAB, HNRNPF, HNRNPH1, HNRNPK, HNRNPM, HNRNPU, HSD17B12, HSD17B4, HSP90AA1, HSP90AB1, HSP90B1, HSPA2, HSPA4, HSPA4L, HSPA5, HSPA9, HSPD1, IARS1, IDH2, IDH3B, IDUA, IGF1R, IGF2BP1, IGF2R, IGSF3, IMPDH2, INSR, IPO7, IQGAP1, IQGAP2, IRAK1, IRS4, IRX1, ITGA5, ITGAE, ITGAV, ITGB1, KHDRBS1, KHSRP, KIAA1671, KIF13A, KLC4, KLHL6, KPNA2, KPNB1, KRT1, KRT2, KRT9, LAMA3, LAMA5, LAMB2, LAMC1, LANCL1, LAP3, LARS1, LCK, LDHC, LETM1, LGALS3BP, LIMS1, LONP1, LOXL2, LOXL3, LPP, LRFN5, LRP1, LRP2, LRPAP1, LRPPRC, LUC7L2, LYZ, MAGT1, MAP2K7, MAP4, MAPRE1, MARCKS, MBNL3, MCM2, MCM5, MCM7, MCM8, MEGF8, MET, MGAT2, MICOS13, MMACHC, MOB1B, MRC2, MRPL10, MRPL14, MRPL17, MRPS26, MRPS34, MRTFB, MSH2, MSH6, MSN, MTG1, MTHFD1, MTHFD2, MTR, MXI1, MYH9, NAGLU, NAMPT, NAP1L1, NASP, NAT9, NCLN, NCSTN, NDRG1, NDUFB4, NONO, NPC1, NPM1, NSF, NTPCR, NUCKS1, NUCLEOLIN, NUDC, NUDT6, NUP210, NXPH4, OLFM2, OXNAD1, P4HB, PA2G4, PABPC1, PAICS, PAM16, PANK1, PARD6G, PARP1, PCBP1, PCBP2, PCNA, PCYT1A, PDCD5, PDHB, PDHX, PDIA3, PDIA4, PEF1, PFDN2, PFKL, PGAM5, PGK1, PGM1, PGM3, PHGDH, PISD, PKM, PLD3, PLOD1, PLOD2, PLOD3, PLS3, PLXNA3, PLXNB2, PMP2, PMVK, POGLUT1, POGLUT3, POLDIP2, PPA1, PPIA, PPM1G, PPT1, PRDX1, PRDX2, PRDX3, PREX1, PRKCSH, PRKDC, PRMT1, PRMT7, PRRC2C, PSAP, PSMC1, PSMC4, PSMD3, PSME4, PSPC1, PTGES3, PTGFRN, PTK7, PTMS, PTPMT1, PTPN11, PTPN3, PXDN, PYCR1, QPCTL, RAB11A, RAB13, RAB1B, RAB21, RAB5C, RAN, RBM26, RCC2, RCN2, RDH13, RILPL2, RPL10, RPL10A, RPL11, RPL12, RPL13, RPL13A, RPL14, RPL15, RPL17, RPL18, RPL18A, RPL19, RPL21, RPL22, RPL23, RPL23A, RPL24, RPL26, RPL27, RPL28, RPL29, RPL3, RPL30, RPL31, RPL32, RPL34, RPL35A, RPL37A, RPL38, RPL4, RPL5, RPL6, RPL7, RPL7A, RPL8, RPL9, RPLP0, RPLP1, RPN2, RPS10, RPS11, RPS12, RPS13, RPS14, RPS15, RPS15A, RPS16, RPS18, RPS19, RPS2, RPS20, RPS21, RPS23, RPS25, RPS27L, RPS28, RPS29, RPS3, RPS3A, RPS4X, RPS5, RPS6, RPS7, RPS8, RPS9, RPSA, RSRC2, RUVBL1, RUVBL2, S100A11, SACM1L, SAE1, SAMHD1, SCAMP3, SCARB1, SCN7A, SCO1, SCO2, SCPEP1, SDF2, SEC22B, SEC23A, SEC61A1, SEC61B, SEMA4C, SEMA4D, SERBP1, SERPINH1, SET, SF3B1, SF3B2, SFN, SFPQ, SFXN1, SFXN2, SGSH, SHMT2, SHPRH, SIAE, SLC15A5, SLC16A1, SLC1A5, SLC25A1, SLC25A10, SLC25A11, SLC25A13, SLC25A19, SLC25A3, SLC25A4, SLC25A5, SLC25A6, SLC26A1, SLIT2, SMC4, SNRNP200, SNRPB, SNRPD3, SNX12, SNX2, SORCS1, SOX5, SPATA7, SPTBN2, SRPK3, SRPRB, SRRM2, SRSF3, SRSF6, SRSF8, SSR4, ST13, STMN1, SUCLA2, SUCLG1, SYNCRIP, SYNE2, TAGLN2, TARS1, TBC1D5, TBCA, TCP1, TCTN3, TDP2, TECR, TES, TEX11, THRB, TIMM13, TIMM44, TIMM50, TLN1, TLN2, TMBIM6, TMEM131, TMEM161A, TMEM198, TMEM33, TMEM41B, TMPO, TPM3, TPP1, TPP2, TRAP1, TRIM28, TRIP13, TSPAN3, TTC13, TTF1, TTI1, TTK, TUBA1A, TUBA1B, TUBB, TUBB2A, TUBB4A, TUBB4B, TUBB6, TUBB8, TUFM, UBA1, UBA2, UBXN1, UCHL1, UHMK1, UQCRC2, USH2A, USO1, USP5, USP9Y, VCAN, XRCC5, XRCC6, YARS1, YBX1, YWHAB, ZC3H3, ZNF573

Column: elife-63997-supp1.xlsx-Proteins-Gene_Symbol_1; elife-63997-supp1.xlsx-Proteins-Gene_Symbol_2
Caption: 37 N-linked glycosylated proteins was identified as substrates of the UGGTs (Figure 1C and **Supplementary file 1**)  UGGT1 and UGGT2 expression
Genes (584): AAAS, AARS1, ABCB7, ABCE1, ABHD12, ACACA, ACAT2, ACLY, ACTB, ACTG2, ACTR3C, AGK, AGRN, AHCY, AHSA1, AIFM1, AIMP2, AKAP1, AKR1B1, ALB, ALCAM, ALDH18A1, ALDOA, ALYREF, ANKFY1, ANP32A, ANP32B, ANP32E, ANXA5, AP1M1, AP2B1, AP2S1, API5, ARF3, ARL1, ARL6IP1, ARSA, ATP1A2, ATP2A2, ATP5F1A, ATP5F1B, ATP5F1C, ATP5MF, ATP5MG, ATP5MJ, ATP5PB, ATP6AP1, ATP6V1E1, BCKDK, BSG, BTF3, BZW1, C1QBP, CAB39, CAD, CADM1, CALR, CALR3, CANX, CAP1, CCDC136, CCDC47, CCNI2, CCT2, CCT3, CCT4, CCT5, CCT6A, CCT7, CCT8, CD164, CD276, CDC73, CDHR2, CDK1, CENPM, CERCAM, CFL1, CHCHD5, CHPF2, CHRNA1, CKAP5, CKB, CLPTM1, CLTC, CMPK1, CMYA5, CNNM3, CNNM4, CNP, CNTNAP1, COL6A1, COL6A2, COPB1, COPE, COXFA4, CPD, CPSF6, CPVL, CS, CSDE1, CSE1L, CTNNBL1, CTPS1, CTSD, CUL1, CUL2, CUTC, CYCS, DBI, DCTPP1, DCXR, DDAH1, DDB1, DDRGK1, DDT, DDX17, DDX39A, DDX6, DHCR24, DHCR7, DHRS7B, DIABLO, DIAPH1, DNAH8, DNAJA1, DNAJA2, DNAJB11, DNAJC19, DNAJC7, DOCK7, DPM1, DPY30, DRAP1, DRG1, DSG2, DYNC1H1, ECE1, ECPAS, EEF1A1, EEF1A2, EEF1B2, EEF1G, EEF2, EIF2B1, EIF2S1, EIF3CL, EIF3E, EIF3F, EIF3L, EIF3M, EIF4A1, EIF4B, EIF4G1, EIF5A, ENO1, ENPP1, ERAL1, ERP29, EXOC4, EXOC7, FAF2, FAM20B, FAM20C, FANCD2, FANCI, FASN, FAU, FBN2, FDPS, FKBP10, FKBP4, FOXRED2, FSCN1, FUCA1, FUCA2, FXR1, GABARAP, GABARAPL2, GANAB, GAPDH, GBA1, GCDH, GDI2, GGH, GHDC, GLA, GLB1, GLO1, GLRX3, GNS, GPAA1, GPI, GPS1, GSTA4, GSTM2, GSTM3, GSTM4, GSTP1, GUSB, H2AC20, H2AC25, H2AZ2, H2BC21, HACL1, HADHA, HAUS6, HBE1, HEATR3, HEXA, HEXB, HIGD1A, HMGB1, HNRNPA1L2, HNRNPAB, HNRNPD, HNRNPH1, HNRNPK, HNRNPL, HNRNPU, HNRNPUL1, HS2ST1, HSD17B12, HSP90AA1, HSP90AB1, HSP90B1, HSPA1L, HSPA2, HSPA4, HSPA5, HSPA8, HSPA9, HSPD1, HSPE1, HYOU1, IDH1, IDH3A, IGF1R, IGF2R, ILF2, INPP5F, INSR, IPO11, IPO5, IPO9, IQGAP1, IQGAP2, IRAK1, IRS4, ITGA6, ITGAV, ITGB1, JUP, KPNA2, KPNB1, KRT1, LAMA1, LAMB2, LAMC1, LAMP2, LANCL1, LDHA, LDHB, LGALS3BP, LGMN, LINGO1, LIPA, LNPEP, LRIG2, LRP1, LRPPRC, LRRC59, LSM5, LTF, LUC7L2, LUC7L3, LZIC, MAD2L1, MAGED1, MAN2B1, MAP2K7, MAPRE1, MCM3, MCM4, MCM6, MCMBP, MDH1, MDH2, MET, MIF, MIMS1, MMACHC, MOB1B, MOGS, MRPL12, MRPL14, MSH6, MT-ATP6, MTHFD1, MYH9, MYL6, NAA15, NACA, NAGA, NAGLU, NAMPT, NAP1L1, NCAPD2, NCAPG, NCSTN, NDST1, NDST2, NDUFA6, NDUFA9, NDUFAF4, NME1, NPC1, NPEPPS, NPM1, NUCKS1, NUCLEOLIN, NUDT21, NUP133, NUP210, NXN, OLA1, ORC4, P4HB, PA2G4, PABPC1, PAICS, PAK3, PAM16, PARK7, PARP1, PCBD1, PCBP1, PCBP2, PCMT1, PCNA, PDCD5, PDCD6IP, PDIA3, PDIA4, PDIA6, PDXK, PEBP1, PFAS, PFDN2, PFN1, PGD, PGK1, PGM3, PGP, PHB1, PHB2, PHGDH, PKM, PLBD2, PLD3, PLOD1, PLOD2, PLOD3, PLS3, PLXNA1, PMPCA, PNP, POGLUT3, POLDIP2, PPA1, PPIA, PPIB, PPP1R7, PPP2R1B, PPP2R5D, PPP6R3, PRAME, PRCP, PRDX1, PRDX2, PRDX3, PRDX5, PRDX6, PRKDC, PRPS2, PRSS1, PSAP, PSG3, PSMA4, PSMB7, PSMC4, PSMD12, PSMD13, PSMD2, PSMD3, PSMD8, PTBP1, PTGES3, PTK7, PTMA, PXDN, PXMP2, PYCR2, QSOX2, RAB15, RAB5C, RAB7A, RAD23B, RAN, RANBP1, RANGAP1, RBBP7, RDH12, RDH13, RDX, RIF1, RPA3, RPL10, RPL10A, RPL11, RPL12, RPL13, RPL14, RPL15, RPL17, RPL18A, RPL23, RPL24, RPL26, RPL27, RPL27A, RPL3, RPL31, RPL34, RPL35A, RPL36, RPL38, RPL4, RPL5, RPL6, RPL7, RPL7A, RPL8, RPL9, RPLP0, RPLP1, RPLP2, RPS10, RPS11, RPS12, RPS13, RPS15, RPS15A, RPS16, RPS18, RPS19, RPS2, RPS20, RPS23, RPS24, RPS25, RPS3, RPS3A, RPS4X, RPS7, RPS9, RPSA, RRBP1, SACM1L, SAE1, SCARB1, SCO2, SCRIB, SEC61A1, SEC61B, SERBP1, SERPINH1, SET, SF1, SF3A3, SF3B1, SFN, SFXN1, SFXN4, SHMT2, SHPK, SKP1, SLC1A5, SLC25A1, SLC25A10, SLC25A11, SLC25A12, SLC25A13, SLC25A19, SLC25A3, SLC25A4, SLC25A5, SLC25A6, SLIT2, SLK, SMU1, SNRNP200, SNRPB, SNRPE, SOD1, SORL1, SRP68, SRPRB, SRRM1, SSB, SSBP1, SSR1, STIP1, STMN1, SUB1, SUPT16H, SUSD1, SYNE2, TAGLN2, TBCA, TBCD, TCP1, TCTN3, TECR, TELO2, TFAP2B, TFG, TFRC, TIMM50, TKT, TMA7, TMBIM6, TMED2, TMEM131, TMEM33, TMOD2, TOMM20, TOMM7, TOR1AIP1, TPI1, TPM4, TPP1, TRAP1, TRIM28, TRIP13, TSC2, TTC17, TTI1, TTN, TUBA1A, TUBA1B, TUBA1C, TUBAL3, TUBB, TUBB2A, TUBB4B, TUBB6, TUBG1, TXN, TXNDC5, UBA1, UBA2, UBA52, UBE2N, UBR4, UCHL1, UGGT1, UNC45A, UQCRC2, USP5, UST, VCL, VCP, VDAC3, VTA1, WDR11, XPO1, XPO5, XPO6, XRCC5, XRCC6, YWHAB, YWHAE, YWHAZ
